Source: Rummagene, which extracts columns of genes from supplementary tables. Genes are given as human symbols even where the study used another organism, and not in the table's order.

Genes (7): ALOX5AP, C1S, FANCM, RBM10, RIC1, SRSF9, TARS3
Column: 41593_2022_1161_MOESM2_ESM.xlsx-Table_S3-Unnamed_1436

Genes (8): ALDH4A1, ENTR1, JCAD, MITD1, PIGQ, PLG, PRKAR1A, TENT4B
Column: 41593_2022_1161_MOESM2_ESM.xlsx-Table_S3-Unnamed_1437

Genes (8): ARHGEF6, CPNE5, CROCC, EPB41L4A, HM13, KIAA1549, RBM6, TRAK1
Column: 41593_2022_1161_MOESM2_ESM.xlsx-Table_S3-Unnamed_1438

Genes (8): C5orf15, COL24A1, FHIT, FOCAD, HCN1, KANSL3, MFAP1, PTBP1
Column: 41593_2022_1161_MOESM2_ESM.xlsx-Table_S3-Unnamed_1439

Genes (5): ADAMTS6, CPXCR1, JADE3, PPP1R18, SAPCD1
Column: 41593_2022_1161_MOESM2_ESM.xlsx-Table_S3-Unnamed_1440

Genes (7): ARHGAP12, CCAR2, CDA, CNTLN, NUCLEOLIN, PATZ1, PRR5L
Column: 41593_2022_1161_MOESM2_ESM.xlsx-Table_S3-Unnamed_1441

Genes (7): CAPN5, KIF17, PTTG1IP, SEMA5A, SESN2, SLC16A9, TCOF1
Column: 41593_2022_1161_MOESM2_ESM.xlsx-Table_S3-Unnamed_1442

Genes (8): APBB1IP, CDC14B, DOCK8, HYDIN, KIF18B, SH3TC2, SLC30A1, ZNF254
Column: 41593_2022_1161_MOESM2_ESM.xlsx-Table_S3-Unnamed_1443

Genes (7): DHX16, DLGAP4, DSPP, KIF1B, LMAN2, PIGU, TMEM134
Column: 41593_2022_1161_MOESM2_ESM.xlsx-Table_S3-Unnamed_1444

Genes (7): COQ10A, GATA6, KCNK13, KIF1C, RHOF, SMARCA4, TMEM183A
Column: 41593_2022_1161_MOESM2_ESM.xlsx-Table_S3-Unnamed_1445

Genes (6): CACNA2D3, INTS1, ITPRIPL2, KIF2A, LIG4, TP53RK
Column: 41593_2022_1161_MOESM2_ESM.xlsx-Table_S3-Unnamed_1446

Genes (7): ADD2, C2CD2L, DICER1, KIF5A, PEX13, PLXNA1, ZNF432
Column: 41593_2022_1161_MOESM2_ESM.xlsx-Table_S3-Unnamed_1447

Genes (7): CLUH, CRLF3, KIFC2, PRKAR1A, SPG21, SSBP4, WASHC5
Column: 41593_2022_1161_MOESM2_ESM.xlsx-Table_S3-Unnamed_1448

Genes (6): C1GALT1, CAPN5, KIR3DL3, MSI2, RAB3GAP1, RASSF7
Column: 41593_2022_1161_MOESM2_ESM.xlsx-Table_S3-Unnamed_1449

Genes (7): FA2H, FLNA, KIRREL3, PLEKHG3, RFT1, TMEM243, ZMIZ1
Column: 41593_2022_1161_MOESM2_ESM.xlsx-Table_S3-Unnamed_1450

Genes (7): FAAP20, KCNA1, KIT, PDXK, PTPRB, UBE2E1, ZFP30
Column: 41593_2022_1161_MOESM2_ESM.xlsx-Table_S3-Unnamed_1451

Genes (6): ALDH6A1, CPS1, KLF10, OAT, SELENOW, ZNF446
Column: 41593_2022_1161_MOESM2_ESM.xlsx-Table_S3-Unnamed_1452

Genes (6): CIAO2A, KLF15, MTMR1, OPTN, SNRPB2, TBX3
Column: 41593_2022_1161_MOESM2_ESM.xlsx-Table_S3-Unnamed_1453

Genes (7): ALDH18A1, GLUD1, GNB2, HNRNPA1, KLF6, MSN, SCOC
Column: 41593_2022_1161_MOESM2_ESM.xlsx-Table_S3-Unnamed_1454

Genes (7): CDK13, CSNK1A1, CSNK1D, FBLN1, KLF7, MPHOSPH10, SOX6
Column: 41593_2022_1161_MOESM2_ESM.xlsx-Table_S3-Unnamed_1455

Genes (6): FANCG, FTO, KLHDC7A, STIP1, ZCCHC24, ZNF585A
Column: 41593_2022_1161_MOESM2_ESM.xlsx-Table_S3-Unnamed_1456

Genes (7): DPAGT1, GNB2, HELB, KLHL21, OPA1, QPCTL, TMEM179
Column: 41593_2022_1161_MOESM2_ESM.xlsx-Table_S3-Unnamed_1457

Genes (7): AK2, DONSON, KLHL24, NEGR1, OVGP1, PTPRD, RGS6
Column: 41593_2022_1161_MOESM2_ESM.xlsx-Table_S3-Unnamed_1458

Genes (7): ATP6V1E1, DYNLRB1, KLHL36, PLA2G15, SIK3, SLC12A6, UBAC2
Column: 41593_2022_1161_MOESM2_ESM.xlsx-Table_S3-Unnamed_1459

Genes (7): CNKSR2, CSNK1D, DEPDC5, GNB2, KLHL5, MAPK1, SLC41A1
Column: 41593_2022_1161_MOESM2_ESM.xlsx-Table_S3-Unnamed_1460

Genes (7): ABHD5, ARFIP1, CIART, KLHL6, PNPLA6, SERPINB2, UBE2QL1
Column: 41593_2022_1161_MOESM2_ESM.xlsx-Table_S3-Unnamed_1461

Genes (7): CROCC, CUL3, H2BC18, HEG1, KLHL8, TRIM59, TWF2
Column: 41593_2022_1161_MOESM2_ESM.xlsx-Table_S3-Unnamed_1462

Genes (6): AK4, C6orf120, CEP135, KIF22, KLRC3, SEMA4A
Column: 41593_2022_1161_MOESM2_ESM.xlsx-Table_S3-Unnamed_1463

Genes (6): HCRTR2, KLRF1, RHOBTB2, SLC33A1, YIPF6, ZNF266
Column: 41593_2022_1161_MOESM2_ESM.xlsx-Table_S3-Unnamed_1464

Genes (6): CDC14B, KLRK1, MTO1, SLC6A7, TIA1, TMEM8B
Column: 41593_2022_1161_MOESM2_ESM.xlsx-Table_S3-Unnamed_1465

Genes (7): CACNA2D3, CENPF, DISC1, HPF1, KNDC1, MVD, NAT1
Column: 41593_2022_1161_MOESM2_ESM.xlsx-Table_S3-Unnamed_1466

Genes (6): KAT2B, KIF14, KNG1, PFKFB2, RAC2, SOX4
Column: 41593_2022_1161_MOESM2_ESM.xlsx-Table_S3-Unnamed_1467

Genes (7): ACOX2, DNAJA3, GNAQ, HSD17B12, KRAS, LAMA5, ZNF410
Column: 41593_2022_1161_MOESM2_ESM.xlsx-Table_S3-Unnamed_1468

Genes (7): CASP4, FNDC5, IRAK1, KRABD3, SRPK1, TPM3, WDFY3
Column: 41593_2022_1161_MOESM2_ESM.xlsx-Table_S3-Unnamed_1469

Genes (7): CACNG6, COL9A3, DCAF11, DIO2, DYNC1LI1, KRT1, RECK
Column: 41593_2022_1161_MOESM2_ESM.xlsx-Table_S3-Unnamed_1470

Genes (7): CTSZ, DDX3X, GABRA3, KLC1, KRT6A, SLC25A22, TTLL7
Column: 41593_2022_1161_MOESM2_ESM.xlsx-Table_S3-Unnamed_1471

Genes (7): GBP1, HGS, HIPK3, KRT75, PDE6G, SMC3, TMPRSS15
Column: 41593_2022_1161_MOESM2_ESM.xlsx-Table_S3-Unnamed_1472

Genes (7): ADSS2, AP1M2, CD180, KRT80, NEXMIF, PHKA1, RPL18
Column: 41593_2022_1161_MOESM2_ESM.xlsx-Table_S3-Unnamed_1473

Genes (7): ADAD2, FXR1, KRTAP9-3, PPP1R13B, RDH13, RNF113A, TMEM125
Column: 41593_2022_1161_MOESM2_ESM.xlsx-Table_S3-Unnamed_1474

Genes (7): CDKN1C, CLTCL1, L1CAM, MIGA1, SAYSD1, TBX19, ZFP36
Column: 41593_2022_1161_MOESM2_ESM.xlsx-Table_S3-Unnamed_1475

Genes (7): ACAT2, CCDC150, GPR156, GSTM4, L1TD1, MPI, TMEM63A
Column: 41593_2022_1161_MOESM2_ESM.xlsx-Table_S3-Unnamed_1476

Genes (7): FGF14, L3MBTL1, LAT, LGR4, POLN, SPOP, STAMBP
Column: 41593_2022_1161_MOESM2_ESM.xlsx-Table_S3-Unnamed_1477

Genes (7): CSRP1, DCHS1, IFT52, L3MBTL2, MAP3K15, NUP133, PROC
Column: 41593_2022_1161_MOESM2_ESM.xlsx-Table_S3-Unnamed_1478

Genes (7): ACTB, ELK1, LACTB2, MRPS9, TMEM74B, UBQLN2, VMA12
Column: 41593_2022_1161_MOESM2_ESM.xlsx-Table_S3-Unnamed_1479

Genes (7): ALX3, CYP11A1, EIF2B1, LAMA5, MMP14, PDE5A, ZMYND19
Column: 41593_2022_1161_MOESM2_ESM.xlsx-Table_S3-Unnamed_1480

Genes (7): EXT2, LAMB1, METTL9, MTA1, MYLIP, SLC4A7, TH
Column: 41593_2022_1161_MOESM2_ESM.xlsx-Table_S3-Unnamed_1481

Genes (6): IL7R, LAMB2, POGK, TBX1, VAMP2, YIPF1
Column: 41593_2022_1161_MOESM2_ESM.xlsx-Table_S3-Unnamed_1482

Genes (6): APBB2, IFT122, LAMB4, PPP1CB, SNCA, SRSF6
Column: 41593_2022_1161_MOESM2_ESM.xlsx-Table_S3-Unnamed_1483

Genes (7): BIN1, HSF1, LAMC3, MDH2, PIK3R1, PMM2, SLC25A17
Column: 41593_2022_1161_MOESM2_ESM.xlsx-Table_S3-Unnamed_1484

Genes (7): HSD17B4, INPP5E, LANCL1, PKD1L1, SLC1A4, SLC35A4, TREM2
Column: 41593_2022_1161_MOESM2_ESM.xlsx-Table_S3-Unnamed_1485

Genes (7): CNTN3, FANCC, LAPTM5, LASP1, SFN, SMAP1, ZSWIM8
Column: 41593_2022_1161_MOESM2_ESM.xlsx-Table_S3-Unnamed_1486

Genes (7): BUD23, GPI, ING2, LARGE1, NID2, SMARCE1, UBE2N
Column: 41593_2022_1161_MOESM2_ESM.xlsx-Table_S3-Unnamed_1487

Genes (7): ATP10B, GPRASP1, H4C16, ITGAE, LARP1B, N4BP1, TMEM131
Column: 41593_2022_1161_MOESM2_ESM.xlsx-Table_S3-Unnamed_1488

Genes (7): IGBP1, LARP4B, NDUFA11, PPIA, UBE2D1, VDR, VPS8
Column: 41593_2022_1161_MOESM2_ESM.xlsx-Table_S3-Unnamed_1489

Genes (7): AARS1, EHHADH, LASP1, SHROOM1, TAB3, TMEM126B, VCL
Column: 41593_2022_1161_MOESM2_ESM.xlsx-Table_S3-Unnamed_1490

Genes (7): CERS6, CISD2, DHX30, SCAF1, STAC2, TSR3, ZNF593
Column: 41593_2022_1161_MOESM2_ESM.xlsx-Table_S3-Unnamed_1491

Genes (5): HGS, LAT, NCOA3, P3H1, RAB29
Column: 41593_2022_1161_MOESM2_ESM.xlsx-Table_S3-Unnamed_1492

Genes (7): BDNF, IRF3, LATS2, REEP5, TDP2, TM7SF2, XRCC2
Column: 41593_2022_1161_MOESM2_ESM.xlsx-Table_S3-Unnamed_1493

Genes (7): BRCA1, HSPB8, LCK, LYNX1, MAFG, SOX13, ZFX
Column: 41593_2022_1161_MOESM2_ESM.xlsx-Table_S3-Unnamed_1494

Genes (5): ACTL6B, EEF2, JCHAIN, LCMT1, LRRK2
Column: 41593_2022_1161_MOESM2_ESM.xlsx-Table_S3-Unnamed_1495

Genes (7): ENO2, ERMN, FLAD1, IGFBP7, LCN10, SMPD1, TIGD3
Column: 41593_2022_1161_MOESM2_ESM.xlsx-Table_S3-Unnamed_1496

Genes (7): ATP7A, CAPS2, ERCC8, HSPH1, LCN15, PCBD1, TREX2
Column: 41593_2022_1161_MOESM2_ESM.xlsx-Table_S3-Unnamed_1497

Genes (6): ADNP2, COX7C, DNPH1, IL15RA, LCP1, USB1
Column: 41593_2022_1161_MOESM2_ESM.xlsx-Table_S3-Unnamed_1498

Genes (6): CSF3R, KCNJ6, LCP2, LY86, MAPK13, THAP7
Column: 41593_2022_1161_MOESM2_ESM.xlsx-Table_S3-Unnamed_1499

Genes (7): ATXN10, CNPY3, LDHD, PEX11A, TERF2, TTYH2, VIM
Column: 41593_2022_1161_MOESM2_ESM.xlsx-Table_S3-Unnamed_1500

Genes (7): CCBE1, COL9A3, LEF1, PHIP, PMPCA, SBNO2, SPNS3
Column: 41593_2022_1161_MOESM2_ESM.xlsx-Table_S3-Unnamed_1501

Genes (7): ALG3, CD93, LBR, LEKR1, LEPROT, RPS27L, SERPINF2
Column: 41593_2022_1161_MOESM2_ESM.xlsx-Table_S3-Unnamed_1502

Genes (7): LEMD3, LTB, METTL8, SERPINE1, SNX20, TM9SF4, UROS
Column: 41593_2022_1161_MOESM2_ESM.xlsx-Table_S3-Unnamed_1503

Genes (6): ADCY7, ATXN2, CD151, HOXA1, LEPR, SRGAP1
Column: 41593_2022_1161_MOESM2_ESM.xlsx-Table_S3-Unnamed_1504

Genes (6): FOXD2, IDH1, IFT74, KIF2A, LGALS14, TOR1A
Column: 41593_2022_1161_MOESM2_ESM.xlsx-Table_S3-Unnamed_1505

Genes (6): ATP11B, CNOT4, LGALS3, LSM3, MAGI2, SGIP1
Column: 41593_2022_1161_MOESM2_ESM.xlsx-Table_S3-Unnamed_1506

Genes (7): CARS2, FCHO2, GPR155, HSP90B1, LGALS3BP, PGM3, VARS1
Column: 41593_2022_1161_MOESM2_ESM.xlsx-Table_S3-Unnamed_1507

Genes (6): C12orf57, CTSK, INTS13, LGI3, MAPK7, ZC3HAV1
Column: 41593_2022_1161_MOESM2_ESM.xlsx-Table_S3-Unnamed_1508

Genes (7): BBS7, BRIP1, COPS6, DNM3, LGR4, PIK3CB, RFTN1
Column: 41593_2022_1161_MOESM2_ESM.xlsx-Table_S3-Unnamed_1509

Genes (7): AASDHPPT, FBXL4, KRT33B, LHB, NISCH, PIGA, SLC10A7
Column: 41593_2022_1161_MOESM2_ESM.xlsx-Table_S3-Unnamed_1510

Genes (7): ALDH7A1, DDX42, DPP9, FNDC3A, L3MBTL1, LHFPL3, NHS
Column: 41593_2022_1161_MOESM2_ESM.xlsx-Table_S3-Unnamed_1511

Genes (7): ABT1, ALOX12, DHRS3, LHX6, PHF6, VSX1, ZBTB39
Column: 41593_2022_1161_MOESM2_ESM.xlsx-Table_S3-Unnamed_1512

Genes (6): CEP152, CNIH4, HSP90B1, LHX8, NEURL4, RNF216
Column: 41593_2022_1161_MOESM2_ESM.xlsx-Table_S3-Unnamed_1513

Genes (6): CDC14B, CRX, EXOSC5, LIFR, STX2, STX6
Column: 41593_2022_1161_MOESM2_ESM.xlsx-Table_S3-Unnamed_1514

Genes (6): FRYL, GTF2E1, IGSF6, IL1R2, LIME1, YY1AP1
Column: 41593_2022_1161_MOESM2_ESM.xlsx-Table_S3-Unnamed_1515

Genes (7): ACTN4, AKNA, CFAP45, EIF3A, LIMK1, MRPS27, VAMP8
Column: 41593_2022_1161_MOESM2_ESM.xlsx-Table_S3-Unnamed_1516

Genes (7): HMGB2, LIMK2, PCGF2, SEC14L5, TGFBR3, ZBTB43, ZNF575
Column: 41593_2022_1161_MOESM2_ESM.xlsx-Table_S3-Unnamed_1517

Genes (7): ARL6, BAG4, C4orf46, LINGO2, PUM2, SLC9A9, TOM1
Column: 41593_2022_1161_MOESM2_ESM.xlsx-Table_S3-Unnamed_1518

Genes (7): API5, EDF1, GSTM4, INPPL1, LIPE, PNMA5, TRIM68
Column: 41593_2022_1161_MOESM2_ESM.xlsx-Table_S3-Unnamed_1519

Genes (7): CLIC1, DCAF13, HMGCS1, LITAF, PTS, SF3B2, ZIC2
Column: 41593_2022_1161_MOESM2_ESM.xlsx-Table_S3-Unnamed_1520

Genes (6): ACAD9, CDK18, EPS15, LLGL1, METAP2, PIGC
Column: 41593_2022_1161_MOESM2_ESM.xlsx-Table_S3-Unnamed_1521

Genes (7): ALAD, DHX58, HBB, HYLS1, IER3, LMO2, TKT
Column: 41593_2022_1161_MOESM2_ESM.xlsx-Table_S3-Unnamed_1522

Genes (5): G6PC3, LMO3, NDC80, PI4K2A, RBMX2
Column: 41593_2022_1161_MOESM2_ESM.xlsx-Table_S3-Unnamed_1523

Genes (6): AKAP12, LMO4, MAP3K7, NRL, POFUT4, UBE2E1
Column: 41593_2022_1161_MOESM2_ESM.xlsx-Table_S3-Unnamed_1524

Genes (7): GIGYF2, IQCC, LMTK3, NCOR2, NOL6, PORCN, WASHC5
Column: 41593_2022_1161_MOESM2_ESM.xlsx-Table_S3-Unnamed_1525

Genes (6): EIF2S1, LMX1B, NSUN4, NTNG2, OLFM4, SST
Column: 41593_2022_1161_MOESM2_ESM.xlsx-Table_S3-Unnamed_1526

Genes (6): IL6ST, KIFBP, RLIM, S100A10, S1PR3, SYNJ2
Column: 41593_2022_1161_MOESM2_ESM.xlsx-Table_S3-Unnamed_1527

Genes (6): C5orf15, CAMK2G, IRF3, RIT1, SPATA33, YJU2
Column: 41593_2022_1161_MOESM2_ESM.xlsx-Table_S3-Unnamed_1528

Genes (5): ATOSA, DPF3, HNRNPU, TGOLN2, ZNF160
Column: 41593_2022_1161_MOESM2_ESM.xlsx-Table_S3-Unnamed_1529

Genes (6): ARL6IP5, FAM124B, MRPS7, SNCA, TYSND1, UROS
Column: 41593_2022_1161_MOESM2_ESM.xlsx-Table_S3-Unnamed_1530

Genes (6): BCAR3, DPH1, GABRG3, PLEKHB2, PREP, PROK2
Column: 41593_2022_1161_MOESM2_ESM.xlsx-Table_S3-Unnamed_1531

Genes (5): ACSL1, BAZ1A, LZTR1, STIP1, ZNF335
Column: 41593_2022_1161_MOESM2_ESM.xlsx-Table_S3-Unnamed_1532

Genes (5): CDH2, CTSE, LRRC8D, RNASE2, WNT10B
Column: 41593_2022_1161_MOESM2_ESM.xlsx-Table_S3-Unnamed_1533

Genes (6): CADM1, DLEC1, RNF111, TSEN34, UBE2G2, ZNF382
Column: 41593_2022_1161_MOESM2_ESM.xlsx-Table_S3-Unnamed_1534

Genes (6): APTX, CHM, MYLK2, SH3BGRL3, SYMPK, VPS41
Column: 41593_2022_1161_MOESM2_ESM.xlsx-Table_S3-Unnamed_1535

Genes (6): CD59, IL27RA, LPAR5, ORC3, PAK4, SLX4
Column: 41593_2022_1161_MOESM2_ESM.xlsx-Table_S3-Unnamed_1536

Genes (5): ARL2, GNAQ, SRRM2, TESC, ZNF331
Column: 41593_2022_1161_MOESM2_ESM.xlsx-Table_S3-Unnamed_1537

Genes (6): ADAM17, APOBEC3A, EIF4EBP1, LAPTM4A, NDUFS1, TP53I13
Column: 41593_2022_1161_MOESM2_ESM.xlsx-Table_S3-Unnamed_1538

Genes (5): ASTN2, CAMK2A, FOLR3, PHKB, YTHDF1
Column: 41593_2022_1161_MOESM2_ESM.xlsx-Table_S3-Unnamed_1539

Genes (6): ABR, ADGRL1, AEBP1, AGBL3, ETV6, LEMD3
Column: 41593_2022_1161_MOESM2_ESM.xlsx-Table_S3-Unnamed_1540

Genes (6): ADGRL2, BMAL1, DNAJC13, FBXL5, IL24, PDE6G
Column: 41593_2022_1161_MOESM2_ESM.xlsx-Table_S3-Unnamed_1541

Genes (7): COBLL1, COCH, GLI2, LRBA, MRGPRF, SPART, UBXN11
Column: 41593_2022_1161_MOESM2_ESM.xlsx-Table_S3-Unnamed_1542

Genes (7): ACOX1, FLII, FSCN1, GLUD1, LRFN4, SMARCE1, ZNF438
Column: 41593_2022_1161_MOESM2_ESM.xlsx-Table_S3-Unnamed_1543

Genes (7): DPP10, DUOX2, IVD, LRFN5, TP53BP1, WWP1, XRN1
Column: 41593_2022_1161_MOESM2_ESM.xlsx-Table_S3-Unnamed_1544

Genes (7): ARHGAP18, FOXJ3, GNAI3, IQSEC2, LRP1, ODC1, RAB33B
Column: 41593_2022_1161_MOESM2_ESM.xlsx-Table_S3-Unnamed_1545

Genes (7): APAF1, ATP6V1B2, CAMTA1, CCDC178, LRP1B, PRMT2IP, RIF1
Column: 41593_2022_1161_MOESM2_ESM.xlsx-Table_S3-Unnamed_1546

Genes (6): CSTF2, FGD4, H3-4, KDM4B, LRP2, TCP11L1
Column: 41593_2022_1161_MOESM2_ESM.xlsx-Table_S3-Unnamed_1547

Genes (7): CHAF1A, DIPK2A, ENTPD2, GATD3, HNRNPA2B1, LRP4, PLCB2
Column: 41593_2022_1161_MOESM2_ESM.xlsx-Table_S3-Unnamed_1548

Genes (6): BCAT2, CDKL5, CYP11A1, ENDOD1, NINJ2, SLC12A3
Column: 41593_2022_1161_MOESM2_ESM.xlsx-Table_S3-Unnamed_1549

Genes (6): ALDH2, CPSF2, LRRC1, PIN4, SMPDL3A, ZMYM2
Column: 41593_2022_1161_MOESM2_ESM.xlsx-Table_S3-Unnamed_1550

Genes (7): FARS2, GCLM, GGCX, LMNB1, LRRC32, NPC1, SBDS
Column: 41593_2022_1161_MOESM2_ESM.xlsx-Table_S3-Unnamed_1551

Genes (7): ANKS1B, IL5RA, LRRC42, PAQR6, PLK4, RNF2, TPD52
Column: 41593_2022_1161_MOESM2_ESM.xlsx-Table_S3-Unnamed_1552

Genes (7): BRSK1, GGNBP2, HAGH, LRP1, LRRC8B, OLIG2, SERPINH1
Column: 41593_2022_1161_MOESM2_ESM.xlsx-Table_S3-Unnamed_1553

Genes (7): LRCH2, LRRC8D, PACSIN2, ST3GAL5, TSLIG3A, VWF, ZNF530
Column: 41593_2022_1161_MOESM2_ESM.xlsx-Table_S3-Unnamed_1554

Genes (7): BHMT2, INF2, LRRIQ1, MBNL2, NIPA2, PPP1R16B, SPHK2
Column: 41593_2022_1161_MOESM2_ESM.xlsx-Table_S3-Unnamed_1555

Genes (6): FNBP1, LRRK1, MGAT4B, OSBPL8, RTN2, TMEM70
Column: 41593_2022_1161_MOESM2_ESM.xlsx-Table_S3-Unnamed_1556

Genes (6): BLOC1S1, JTB, LRRN3, MAD2L1BP, PTCH1, UGP2
Column: 41593_2022_1161_MOESM2_ESM.xlsx-Table_S3-Unnamed_1557

Genes (7): CAV2, ETS2, LRRTM3, MFN1, NUMA1, PHB1, TNFRSF1A
Column: 41593_2022_1161_MOESM2_ESM.xlsx-Table_S3-Unnamed_1558

Genes (7): ABCB7, DDX23, GPI, LRRTM4, SPHK2, STAG1, SUCLA2
Column: 41593_2022_1161_MOESM2_ESM.xlsx-Table_S3-Unnamed_1559

Genes (7): CDT1, EMX2, GFAP, LSM3, RALB, RPS11, SLC38A10
Column: 41593_2022_1161_MOESM2_ESM.xlsx-Table_S3-Unnamed_1560

Genes (7): LTBP1, SDHB, SERPING1, SLC4A7, TUBA8, WBP11, ZNF782
Column: 41593_2022_1161_MOESM2_ESM.xlsx-Table_S3-Unnamed_1561

Genes (7): ADAMTS4, EGFL7, FYB1, LUM, ORC5, PAK3, SLC39A10
Column: 41593_2022_1161_MOESM2_ESM.xlsx-Table_S3-Unnamed_1562

Genes (6): ARFGAP3, ESRRA, LUZP1, PLCH2, POLG, RBM5
Column: 41593_2022_1161_MOESM2_ESM.xlsx-Table_S3-Unnamed_1563

Genes (7): ADGRL1, ESD, LY6G6F, NDUFB8, PLAA, ZNF385C, ZNF622
Column: 41593_2022_1161_MOESM2_ESM.xlsx-Table_S3-Unnamed_1564

Genes (7): GPR88, LY96, MAP3K1, RBMX2, TNNC2, WAC, ZIC3
Column: 41593_2022_1161_MOESM2_ESM.xlsx-Table_S3-Unnamed_1565

Genes (6): CDC42BPA, LYN, PTPN1, TRIM7, UCP3, WDR7
Column: 41593_2022_1161_MOESM2_ESM.xlsx-Table_S3-Unnamed_1566

Genes (6): CPQ, ERCC1, FMNL2, GCLC, LYPD1, SLC35C1
Column: 41593_2022_1161_MOESM2_ESM.xlsx-Table_S3-Unnamed_1567

Genes (7): BCL11A, CD1A, KMT2D, LYPLAL1, OGFR, RILP, STARD9
Column: 41593_2022_1161_MOESM2_ESM.xlsx-Table_S3-Unnamed_1568

Genes (7): ADCY3, CSTB, EMP3, ETFRF1, FEZ1, LRP8, RHOBTB1
Column: 41593_2022_1161_MOESM2_ESM.xlsx-Table_S3-Unnamed_1569

Genes (7): AP4M1, BPGM, CNNM2, ETNPPL, KDM5D, LYSMD4, RAB4B
Column: 41593_2022_1161_MOESM2_ESM.xlsx-Table_S3-Unnamed_1570

Genes (7): ANGEL1, IGFBP5, LIMK2, LZTFL1, NCSTN, PRPF3, RHOD
Column: 41593_2022_1161_MOESM2_ESM.xlsx-Table_S3-Unnamed_1571

Genes (6): AHCY, EIF2AK2, GRAMD1B, KIAA0513, LZTS2, PGAP2
Column: 41593_2022_1161_MOESM2_ESM.xlsx-Table_S3-Unnamed_1572

Genes (7): CCNF, ITM2C, MACC1, NET1, NPPA, RABEP2, TCF7
Column: 41593_2022_1161_MOESM2_ESM.xlsx-Table_S3-Unnamed_1573

Genes (6): FAF1, MACROD2, MTMR2, NET1, SFSWAP, TRIO
Column: 41593_2022_1161_MOESM2_ESM.xlsx-Table_S3-Unnamed_1574

Genes (7): AGPAT1, ENDOU, KCNA3, KMT2E, MADD, RPS10, TMIGD2
Column: 41593_2022_1161_MOESM2_ESM.xlsx-Table_S3-Unnamed_1575

Genes (7): CTNNBL1, ERP44, MAGI1, MRPL33, PRICKLE1, PRKACB, PSMB5
Column: 41593_2022_1161_MOESM2_ESM.xlsx-Table_S3-Unnamed_1576

Genes (7): AHCYL2, CNTNAP2, FAHD1, FTH1, LILRB4, MAGOH, PEX26
Column: 41593_2022_1161_MOESM2_ESM.xlsx-Table_S3-Unnamed_1577

Genes (6): AATF, ARVCF, IFI27, LHX3, MAGT1, PIP5KL1
Column: 41593_2022_1161_MOESM2_ESM.xlsx-Table_S3-Unnamed_1578

Genes (7): BNIP2, EI24, GLI3, HMG20B, MAL2, PLEKHO2, RDH11
Column: 41593_2022_1161_MOESM2_ESM.xlsx-Table_S3-Unnamed_1579

Genes (7): BZW2, CFD, MAN2A1, NOSTRIN, P2RX5, PLTP, VRK1
Column: 41593_2022_1161_MOESM2_ESM.xlsx-Table_S3-Unnamed_1580

Genes (6): ADAP2, FAS, MANSC1, NHLRC2, PBX2, SCN11A
Column: 41593_2022_1161_MOESM2_ESM.xlsx-Table_S3-Unnamed_1581

Genes (7): CILP2, DNTTIP2, DTX2, EMD, FNBP4, GNAI1, MAOA
Column: 41593_2022_1161_MOESM2_ESM.xlsx-Table_S3-Unnamed_1582

Genes (6): ASH2L, MAOB, NAP1L2, NREP, PHLPP2, ZNF148
Column: 41593_2022_1161_MOESM2_ESM.xlsx-Table_S3-Unnamed_1583

Genes (7): DDIT3, HLA-B, ICOS, MAP1A, NSD2, TCEA3, TRIO
Column: 41593_2022_1161_MOESM2_ESM.xlsx-Table_S3-Unnamed_1584

Genes (6): ACSF2, GATM, MAP1LC3A, OPN3, PSMD12, TPP1
Column: 41593_2022_1161_MOESM2_ESM.xlsx-Table_S3-Unnamed_1585

Genes (7): DHRS4L2, DPY19L3, HK1, MAP2, RPS17, SLA, SUPT5H
Column: 41593_2022_1161_MOESM2_ESM.xlsx-Table_S3-Unnamed_1586

Genes (7): MAP1A, MAP2K1, P4HA2, PFKM, PLCE1, TTLL11, WDR49
Column: 41593_2022_1161_MOESM2_ESM.xlsx-Table_S3-Unnamed_1587

Genes (7): ACBD5, AKR1D1, CPEB3, LAS1L, MAP3K12, PIGK, THAP2
Column: 41593_2022_1161_MOESM2_ESM.xlsx-Table_S3-Unnamed_1588

Genes (6): ANGPT1, ASL, FCGR2B, FOXRED1, HLA-DMB, MAP3K13
Column: 41593_2022_1161_MOESM2_ESM.xlsx-Table_S3-Unnamed_1589

Genes (6): ABCE1, ATXN1, ITPRIPL1, KLHL7, MAP3K6, PBRM1
Column: 41593_2022_1161_MOESM2_ESM.xlsx-Table_S3-Unnamed_1590

Genes (7): AIMP2, ATF1, B4GALT5, CFL2, LYRM7, MAP4, PPP6R2
Column: 41593_2022_1161_MOESM2_ESM.xlsx-Table_S3-Unnamed_1591

Genes (7): EBNA1BP2, MAP7D2, PPM1F, TDG, TM9SF1, TOP6BL, VPS13B
Column: 41593_2022_1161_MOESM2_ESM.xlsx-Table_S3-Unnamed_1592

Genes (6): ANO9, DDX27, GAA, ITPK1, MAPK1, WRN
Column: 41593_2022_1161_MOESM2_ESM.xlsx-Table_S3-Unnamed_1593

Genes (7): BAZ1B, CD59, CERKL, DGKB, H2AC17, MAPK10, RUNX3
Column: 41593_2022_1161_MOESM2_ESM.xlsx-Table_S3-Unnamed_1594

Genes (6): AFF1, DNAI4, GNA13, MAPK13, MMP13, PRPF19
Column: 41593_2022_1161_MOESM2_ESM.xlsx-Table_S3-Unnamed_1595

Genes (5): C10orf143, IFI44L, MAPK3, PTPMT1, TINF2
Column: 41593_2022_1161_MOESM2_ESM.xlsx-Table_S3-Unnamed_1596

Genes (7): ABHD2, ERCC6, MAPK7, PHTF2, PRSS50, TBC1D4, ZBTB20
Column: 41593_2022_1161_MOESM2_ESM.xlsx-Table_S3-Unnamed_1597

Genes (7): ABITRAM, CELF4, GABRQ, MAPK9, MXI1, PHOX2B, SLC30A1
Column: 41593_2022_1161_MOESM2_ESM.xlsx-Table_S3-Unnamed_1598

Genes (7): ATP6V1D, CDCA8, CHMP3, FLRT1, LYST, MAPRE2, MARS2
Column: 41593_2022_1161_MOESM2_ESM.xlsx-Table_S3-Unnamed_1599

Genes (6): AK3, CARM1, CHPT1, ICOS, RAB39A, SGCA
Column: 41593_2022_1161_MOESM2_ESM.xlsx-Table_S3-Unnamed_1600

Genes (6): FLCN, KLHDC9, PSMB8, SLC2A4, TEX30, YWHAE
Column: 41593_2022_1161_MOESM2_ESM.xlsx-Table_S3-Unnamed_1601

Genes (7): CNOT3, CXCL10, GEMIN4, GOLM1, MARK1, SETD1A, TMEM125
Column: 41593_2022_1161_MOESM2_ESM.xlsx-Table_S3-Unnamed_1602

Genes (7): CLDN14, DEPDC5, MARK2, NOC2L, SCARF2, SON, TRIM44
Column: 41593_2022_1161_MOESM2_ESM.xlsx-Table_S3-Unnamed_1603

Genes (7): ALDH18A1, ARHGAP1, FBXO25, IL10, LGR5, LRCH2, MASP2
Column: 41593_2022_1161_MOESM2_ESM.xlsx-Table_S3-Unnamed_1604

Genes (7): MATK, NMNAT3, PTPN1, SDHD, TCEA1, UBE2V2, VPS9D1
Column: 41593_2022_1161_MOESM2_ESM.xlsx-Table_S3-Unnamed_1605

Genes (7): AQP9, MATR3, NKG7, PLPBP, SMARCAD1, TUBB2B, WDR45B
Column: 41593_2022_1161_MOESM2_ESM.xlsx-Table_S3-Unnamed_1606

Genes (7): AKAP4, IL16, LMOD1, LYL1, MAX, MYH7B, NXF1
Column: 41593_2022_1161_MOESM2_ESM.xlsx-Table_S3-Unnamed_1607

Genes (7): CEP152, FEN1, GTF3C2, MBD1, RPGRIP1L, TPPP, TST
Column: 41593_2022_1161_MOESM2_ESM.xlsx-Table_S3-Unnamed_1608

Genes (7): DNAJC3, HTATIP2, MBD2, MPV17L, PRRG3, SSTR2, TAP2
Column: 41593_2022_1161_MOESM2_ESM.xlsx-Table_S3-Unnamed_1609

Genes (7): COX20, KEL, LIMS1, MBD3, PAK4, SPEN, TRIM52
Column: 41593_2022_1161_MOESM2_ESM.xlsx-Table_S3-Unnamed_1610

Genes (7): ARL10, DHRS9, GOLGA8A, LRAT, MBD4, SMARCD1, ZFP14
Column: 41593_2022_1161_MOESM2_ESM.xlsx-Table_S3-Unnamed_1611

Genes (5): CCDC40, DHX15, IL17RA, MBD5, RPS15A
Column: 41593_2022_1161_MOESM2_ESM.xlsx-Table_S3-Unnamed_1612

Genes (5): APH1B, HLA-DPB1, MBP, MCM4, PPP1CB
Column: 41593_2022_1161_MOESM2_ESM.xlsx-Table_S3-Unnamed_1613

Genes (5): B4GALT1, GZMA, MBTPS1, NNT, ZNF500
Column: 41593_2022_1161_MOESM2_ESM.xlsx-Table_S3-Unnamed_1614

Genes (5): FBXO46, HHAT, MAP3K4, MC1R, NDUFS8
Column: 41593_2022_1161_MOESM2_ESM.xlsx-Table_S3-Unnamed_1615

Genes (5): BRAT1, CDC40, HSPBAP1, MCAM, PTK6
Column: 41593_2022_1161_MOESM2_ESM.xlsx-Table_S3-Unnamed_1616

Genes (5): ARG2, MCL1, OAS1, TCIRG1, WDR62
Column: 41593_2022_1161_MOESM2_ESM.xlsx-Table_S3-Unnamed_1618

Genes (5): CNKSR1, H2BC11, MCM2, SNED1, ZNF160
Column: 41593_2022_1161_MOESM2_ESM.xlsx-Table_S3-Unnamed_1619

Genes (5): CIT, MCM7, MEF2A, TP53, UTY
Column: 41593_2022_1161_MOESM2_ESM.xlsx-Table_S3-Unnamed_1620

Genes (5): CDH2, FPR1, MCOLN3, RAB11FIP3, SLC20A2
Column: 41593_2022_1161_MOESM2_ESM.xlsx-Table_S3-Unnamed_1621

Genes (5): ARPC5, LRP10, MCPH1, SETX, SYNE2
Column: 41593_2022_1161_MOESM2_ESM.xlsx-Table_S3-Unnamed_1622

Genes (5): BLZF1, MAPK1IP1L, MDGA2, MINPP1, SRGAP3
Column: 41593_2022_1161_MOESM2_ESM.xlsx-Table_S3-Unnamed_1623

Genes (5): LAMA1, LIPA, MDH1, RPRD1B, SIAH2
Column: 41593_2022_1161_MOESM2_ESM.xlsx-Table_S3-Unnamed_1624

Genes (5): CCNL2, CETN2, MDM2, SLC3A2, UBE4B
Column: 41593_2022_1161_MOESM2_ESM.xlsx-Table_S3-Unnamed_1626

Genes (5): CD160, DYNC2I1, MDN1, PIGV, TLR2
Column: 41593_2022_1161_MOESM2_ESM.xlsx-Table_S3-Unnamed_1627

Genes (5): HDAC4, LONRF3, MARCKSL1, MECP2, PPARD
Column: 41593_2022_1161_MOESM2_ESM.xlsx-Table_S3-Unnamed_1629

Genes (5): FECH, GATD3, MED12, NAGA, SCAMP1
Column: 41593_2022_1161_MOESM2_ESM.xlsx-Table_S3-Unnamed_1630

Genes (5): CIRSR, MED13L, NPC1, TMEM165, WSB2
Column: 41593_2022_1161_MOESM2_ESM.xlsx-Table_S3-Unnamed_1631

Genes (5): ALDH5A1, E2F1, MED17, PCBD1, TSEN2
Column: 41593_2022_1161_MOESM2_ESM.xlsx-Table_S3-Unnamed_1632

Genes (5): MEF2C, RUFY4, TIMELESS, TLN1, USP11
Column: 41593_2022_1161_MOESM2_ESM.xlsx-Table_S3-Unnamed_1633

Genes (5): FSD1, MEGF11, MFAP3, MGP, RMND5A
Column: 41593_2022_1161_MOESM2_ESM.xlsx-Table_S3-Unnamed_1635

Genes (5): AKT1, CCNA2, DLD, MERTK, RNF213
Column: 41593_2022_1161_MOESM2_ESM.xlsx-Table_S3-Unnamed_1636

Genes (5): LAMP2, LMTK1, MEST, NDUFS3, PHKB
Column: 41593_2022_1161_MOESM2_ESM.xlsx-Table_S3-Unnamed_1637

Genes (5): ALDH1A1, MET, PDSS2, SRPK1, STOM
Column: 41593_2022_1161_MOESM2_ESM.xlsx-Table_S3-Unnamed_1638

Genes (5): ABCB7, CD6, GPER1, IFI27L1, METRN
Column: 41593_2022_1161_MOESM2_ESM.xlsx-Table_S3-Unnamed_1639

Genes (5): C2CD2, LRPPRC, METTL14, THOC2, UBE2J2
Column: 41593_2022_1161_MOESM2_ESM.xlsx-Table_S3-Unnamed_1640

Genes (5): CHD2, MEX3D, N4BP2, SEC23IP, SOX12
Column: 41593_2022_1161_MOESM2_ESM.xlsx-Table_S3-Unnamed_1641

Genes (5): ATM, ATP5F1C, MFGE8, TJP2, TPM3
Column: 41593_2022_1161_MOESM2_ESM.xlsx-Table_S3-Unnamed_1642

Genes (5): ENOPH1, MFRP, TFPI, UTY, ZNF345
Column: 41593_2022_1161_MOESM2_ESM.xlsx-Table_S3-Unnamed_1643

Genes (5): GALNS, HOXB2, MFSD6, TRAK1, UBTF
Column: 41593_2022_1161_MOESM2_ESM.xlsx-Table_S3-Unnamed_1644

Genes (5): MFSD6L, P2RX4, PAX8, PPFIA1, USP49
Column: 41593_2022_1161_MOESM2_ESM.xlsx-Table_S3-Unnamed_1645

Genes (5): DDHD1, HOXD13, MGAT4C, RBM4B, TOP2A
Column: 41593_2022_1161_MOESM2_ESM.xlsx-Table_S3-Unnamed_1646

Genes (5): DOHH, DUSP10, HIBCH, MGP, PELP1
Column: 41593_2022_1161_MOESM2_ESM.xlsx-Table_S3-Unnamed_1651

Genes (5): CD226, DENND4B, MGST1, NRXN2, SNAPC3
Column: 41593_2022_1161_MOESM2_ESM.xlsx-Table_S3-Unnamed_1652

Genes (5): JAKMIP1, MIA, NMB, WDR19, YME1L1
Column: 41593_2022_1161_MOESM2_ESM.xlsx-Table_S3-Unnamed_1653

Genes (5): CASP6, ICAM2, MIB1, SRSF2, TRIM25
Column: 41593_2022_1161_MOESM2_ESM.xlsx-Table_S3-Unnamed_1654

Genes (5): MIB2, NFAT5, NUBP1, PPP2R2A, TBXAS1
Column: 41593_2022_1161_MOESM2_ESM.xlsx-Table_S3-Unnamed_1655

Genes (5): ANG, CUL1, LAS1L, MICAL2, SLC29A1
Column: 41593_2022_1161_MOESM2_ESM.xlsx-Table_S3-Unnamed_1656

Genes (5): ANK3, ANKRD28, JARID2, MID1, TCL1B
Column: 41593_2022_1161_MOESM2_ESM.xlsx-Table_S3-Unnamed_1657

Genes (5): FRYL, GM2A, MKI67, PPFIBP2, SMS
Column: 41593_2022_1161_MOESM2_ESM.xlsx-Table_S3-Unnamed_1659

Genes (5): ATMIN, ENOX2, FER, MKKS, SLC5A6
Column: 41593_2022_1161_MOESM2_ESM.xlsx-Table_S3-Unnamed_1660

Genes (5): ALOX12, MRTFB, PSMD12, RBM6, STAR
Column: 41593_2022_1161_MOESM2_ESM.xlsx-Table_S3-Unnamed_1661

Genes (5): CHL1, MKNK2, MTDH, PDCD10, ZNF451
Column: 41593_2022_1161_MOESM2_ESM.xlsx-Table_S3-Unnamed_1662

Genes (5): ARID3A, KMT2A, MICOS13, PKIA, PTCRA
Column: 41593_2022_1161_MOESM2_ESM.xlsx-Table_S3-Unnamed_1663

Genes (5): DDX18, FASTKD2, KMT2C, MARF1, SNX10
Column: 41593_2022_1161_MOESM2_ESM.xlsx-Table_S3-Unnamed_1664

Genes (5): ADGRE5, DPY19L1, KMT2E, NFE2, PTPN11
Column: 41593_2022_1161_MOESM2_ESM.xlsx-Table_S3-Unnamed_1665

Genes (5): AFDN, ING2, MED24, PDPK1, TBCK
Column: 41593_2022_1161_MOESM2_ESM.xlsx-Table_S3-Unnamed_1666

Genes (5): CCDC88C, CDK13, FANCG, GBE1, MMEL1
Column: 41593_2022_1161_MOESM2_ESM.xlsx-Table_S3-Unnamed_1667

Genes (5): GBA1, MMP8, NFATC3, RHOBTB3, RPL36A-HNRNPH2
Column: 41593_2022_1161_MOESM2_ESM.xlsx-Table_S3-Unnamed_1668

Genes (5): EFCAB14, MMRN2, NLGN2, NODAL, SLC25A13
Column: 41593_2022_1161_MOESM2_ESM.xlsx-Table_S3-Unnamed_1669

Genes (5): DENND5A, GTF2IRD2B, MOB1A, PHIP, STARD5
Column: 41593_2022_1161_MOESM2_ESM.xlsx-Table_S3-Unnamed_1670

Genes (5): MOB3B, PMP22, PSG11, THBS3, TLCD4-RWDD3
Column: 41593_2022_1161_MOESM2_ESM.xlsx-Table_S3-Unnamed_1671

Genes (5): ACSL4, BABAM2, MOB4, SGK1, TCF7
Column: 41593_2022_1161_MOESM2_ESM.xlsx-Table_S3-Unnamed_1672

Genes (5): ACACA, KLHL8, MORC3, PLEKHG3, PPA2
Column: 41593_2022_1161_MOESM2_ESM.xlsx-Table_S3-Unnamed_1673

Genes (5): DDR1, GNB5, MPDZ, TRAFD1, ZMYM6
Column: 41593_2022_1161_MOESM2_ESM.xlsx-Table_S3-Unnamed_1674

Genes (5): DHCR24, DR1, FOXP3, MPHOSPH8, UQCR11
Column: 41593_2022_1161_MOESM2_ESM.xlsx-Table_S3-Unnamed_1675

Genes (5): DOCK3, KLRD1, MPP1, SRD5A1, TMED5
Column: 41593_2022_1161_MOESM2_ESM.xlsx-Table_S3-Unnamed_1676

Genes (5): ATP7A, EOMES, FBXO42, GPA33, MR1
Column: 41593_2022_1161_MOESM2_ESM.xlsx-Table_S3-Unnamed_1678

Genes (5): CNGB1, HMBOX1, MRAP2, NR1H3, SLC3A2
Column: 41593_2022_1161_MOESM2_ESM.xlsx-Table_S3-Unnamed_1679

Genes (5): ACD, CTSD, DIAPH2, MRPL50, TLE5
Column: 41593_2022_1161_MOESM2_ESM.xlsx-Table_S3-Unnamed_1680

Genes (5): MARF1, MNT, MRPL58, MRPS26, NPHP4
Column: 41593_2022_1161_MOESM2_ESM.xlsx-Table_S3-Unnamed_1681

Paper: PMC9630117 (part 10 of 13)
